Source: Rummagene, which extracts columns of genes from supplementary tables. Genes are given as human symbols even where the study used another organism, and not in the table's order.

Genes (17): CXCL1, CXCR2, HDAC5, IGFBP3, IL12A, IL12RB2, IL17RA, IL1R1, IL7, MYD88, NFATC3, NFKBIB, SMAD3, TGFBR2, TLR5, TNFRSF8, TRAF6
Column: biomedicines-10-01954.nxml--Variable
Caption: consumption rose from mild to moderate to heavy, while methionine showed no significant variations (**Table 2**)  DNA methylation and expression of inflammatory genesOne-carbon metabolism factorsFolate, ng/mLVit B12, ng/LVit B6, μg/LMethionine, µmol/LHcy, µmol/LDNA methylation of inflammatory genes in VAT (%)CXCL1CXCR2HDAC5IGFBP3IL12RB2IL1R1IL7IL12AIL17RAMYD88NFATC3NFκBNFKBIBSMAD3TGFBR2TLR5TNFRSF8TRAF6Differentially expressed inflammatory genes in VAT (fold change ‡)

Paper: PMC9406007
